Source: Rummagene, which extracts columns of genes from supplementary tables. Genes are given as human symbols even where the study used another organism, and not in the table's order.

Genes (13): KLF4, GATA3, IL2, RICTOR, PRL, SP1, HSF1, NFE2L2, CEBPA, EGF, SRF, IL17A, OSM
Column: brainsci-11-00661.nxml--Upstream_Regulator
Caption: regulator analysis to predict molecules that may have been causing observed protein expression changes. **Table 2**  Upstream regulators identified using information from the Ingenuity Pathway Analysis (IPA) software (Qiagen, Germany)PD98059SRFSB203580RICTORGATA3mifepristonetert-butyl-hydroquinonearsenic trioxideIL17ASP1IL2butyric acidcurcuminOSMHSF11,2-dithiol-3-thioneEGFtetradecanoylphorbol acetateNFkB (complex)KLF4CEBPALipopolysaccharidePRLNFE2L2beta-estradiol

Paper: PMC8158489
